Paper: PMC10987549 (part 10 of 13)
Gene lists read by software from the paper's tables and supplementary files (Rummagene). Names were converted to human gene symbols, whatever the organism studied; row order is not kept.

Column: 41467_2024_46540_MOESM7_ESM.xlsx-KC2-gene_1
Genes (610): NOP16 DPT CRIP1 NRARP GAS6 HEBP2 DUSP2 LRRFIP2 STAT1 PMP22 KRTDAP TUBB2A CCL27 CYSRT1 HBEGF IER2 FBXW7 MYCBP2 MCUB METTL9 TNFSF10 NCOR1 CYC1 IL32 DYNLL1 HLA-DRB5 NDUFC2 RORA TTC39C CD81 KRT6A SPG21 CLIC1 PPP1CC DAZAP2 CENPP PRKDC ERRFI1 RRAGA KDM5B CAPN2 EIF3E LGALS3 COMMD6 SQSTM1 SEC61B SERPINB4 SUB1 PPP1R10 KLF4 CST3 SRP14 PNRC2 S100A2 CDKN1A ID3 COX5A JUND ADIRF ALOX5AP SLC2A3 TNC CHCHD10 HMG20B VPS4A LSM14A RALBP1 IGFBP7 MZT2A COTL1 GM2A RAB5IF TAGLN RAP2B SNX3 PKP3 AKR1B10 PDLIM2 PDIA3 P4HB ADIPOR1 TYMP VPS28 GTF3A POMP LDLR SRRM2 TOB2 PRELID1 LUM PIM1 MMP24OS SPRR2D SDCBP S100A9 GNPTG PPP2CA RNF11 ATP6V0B ELAVL1 SUMO1 HTATSF1 MTCH1 SH3BGRL3 FNBP4 SPCS1 S100A4 CSRNP1 ATP6V0E1 MICOS10 RND3 SUMO2 CEBPB ERH NFE2L2 GRSF1 APCDD1 ANXA8 GLTP ARHGDIA PAK2 RHOD SLURP2 MT1E LOC102724594 GJB2 PMAIP1 LAMTOR4 MRPL41 TNFRSF6B SSU72 EEF1D SERTAD2 SBSN TNFAIP3 SMAP1 RHOC MYL6 MAGOH PLBD1 IRF6 SLC39A6 SEC61G EIF4A3 KLF3 PPIF CAV2 ELOVL4 PGD FHL2 AQP1 BTG3 NDUFAF8 GJB6 EI24 FBLN1 RCN2 CUL4A LAPTM4A AGPAT2 RNF149 NBL1 TRAPPC5 CCL21 SRSF3 CIRBP SPINK5 EIF4E PFDN5 ZYX RNF126 C5orf24 EMP3 SH3GLB1 SIGMAR1 COL6A1 GGCT GNB2 THEM5 YBX1 MRPS34 LRPPRC RNASE1 RSL24D1 HSPA8 ZFP36L1 TENT5B C1QBP ALDH3A1 SRP9 DHCR24 C12orf75 NIFK NCCRP1 KRT2 CCDC6 PLVAP C12orf57 LAMP1 NOP10 IL1RN PPP1R15A CFD NDFIP1 FXYD5 CIMAP1B DCN ETS2 IGFBP4 ANXA4 NDFIP2 CCN1 SLPI PSMA4 HSBP1 SPAG9 TNFRSF1A CA2 CCDC47 BLMH MAF TMBIM1 SOD2 LYZ MYL12B CXCL12 CNIH4 NDUFS5 ANP32B NENF KTN1 LSM7 LRRFIP1 EIF5A H1-4 HSPE1 NUDT8 HMGN1 SRSF7 CIAO2B MGP HLA-DPB1 TMEM14C SERPINB2 ARL5A KRT17 MAP7D1 EGLN3 NCOA7 RBM17 EIF4G1 HIGD1A KDSR EXOC3 CAPRIN1 PGLS SCARB2 TMSB4X NFKBIZ CCDC85B PRDX1 GUK1 TXN HEXB DEK FGFBP1 ZDHHC3 CSTA COL6A2 TPM1 LSM5 SLC25A39 ARMC10 KRT1 MPST TM4SF1 IDH2 CRABP2 MYL9 EIF3F LTBP3 CCDC124 SRSF4 SOD1 CASP14 DUSP1 HNRNPAB TMEM54 DNAJC1 DSC2 H4C3 CEBPD TRIM7 TBCA IFITM2 LSP1 S100A11 KRT10 IFI27 CCDC80 BTG2 CLIC3 ENY2 POLDIP2 REL NR4A1 KRAS TPD52L1 COX4I1 HINT1 RAB4A SACK1B LGALS1 HLA-C AREG LTF GADD45GIP1 KRT16 EFEMP1 CALM2 PYCARD KCNK6 IFITM3 RRBP1 ADAM15 FAAP20 PCBP1 N4BP2L2 H2AZ2 YWHAH CLCA2 SRSF9 PLK2 MGST3 HMGCS1 PPP2R1A SERP1 PRSS3 TRAP1 NEDD8 DRAP1 MT1X ATF3 ALDH2 HSPA1A SYPL1 ZNF750 SERPINB5 MTDH RHOV SNRPD1 S100A10 RNASEK S100A8 PYGL SERPINB8 PIM3 AFG3L2 EIF2AK1 APP TMEM165 ITM2B CKB PGM2 ZFAND5 KLK8 FTH1 TOB1 TMEM59 FAM174C TMEM160 EPHX3 IGFBP5 PYURF PI3 KRT15 SERF2 ATP1B3 RHOA CALD1 USP14 SFRP2 PTMS KRT6C CDC42 A2M ANXA11 CCL19 ATP5MC2 NT5C BHLHE40 MAP2K3 HMGB1 FNTA HNRNPH1 WDR83OS ATP6V0C KRT6B LGALS7B ACTB CLTB KCTD1 PSAT1 FABP5 GJA1 EGFR LSM12 EMP1 STUB1 POSTN CD59 AFF4 DAD1 TOMM40 MCL1 RHOB DST YBX3 CD151 ESD FIS1 ANGPTL4 AK3 GRINA KLK7 FBXO9 CRTAP CD9 CHRAC1 RBP1 HOOK3 RNF187 MYL12A CLEC2B CALML3 ADAMTS1 CKAP4 DSP SPCS2 CREG1 UFM1 DYNLRB1 SKP1 HERPUD1 OVOL1 TPM2 PDCD2 B2M UQCRFS1 KRT5 UBE2E3 INSIG1 CLDN4 BAG1 GRB2 DPM2 S100A7 LGALSL LTBR NR4A2 HMGN3 CD55 SF3B6 CAPZA2 MCUR1 STMN1 LRATD1 FOS TXNL4A RANBP1 BAG3 TGM3 EGR1 HSPA1B CXCL14 ARF5 ARPC5L EEA1 R3HDM4 TMEM123 SLURP1 XBP1 DSC1 CBR1 NAXE PPP3CA H1-10 SAP18 SPARCL1 PALMD DDX5 TSPAN3 FERMT1 YWHAG PPM1G TFG GPX4 JUNB SOCS3 ARL4A CDC42SE1 PPL GCSH SDC1 UBR4 IFNGR2 H1-2 SEC11A MAL2 UBE2G1 DSTN SLC25A1 KLF6 CFAP97 IER3 ACAP2 GSTM3 FAU IFI6 PLAC9 CAST COMTD1 HMGN2 PLP2 MBP ATP5F1D S100A7A MRPS6 COX7A2L JAK1 CSRP1 ACKR1 CISD1 EBPL RSRP1 ACADVL FXYD3 CYB5R1 CD47 IFITM1 TNFRSF12A CTNNBIP1 UBB GOLGA4 CRIP2 C15orf61 CD24 BANF1 RAC1 SELENOW HAT1 ATP1A1 PNRC1 NFKBIA SPINT2 PSAP STAT3 MEF2A MX1 CAPG PELI1 CA12 HMGA1 PITHD1 TIPARP EFCAB14 SMARCB1 FKBP4 ZFP36 LITAF CIB1 ZFP36L2 TMEM50A MZT2B LAGE3 SLBP VAMP8 ACTA2 DCD AKR7A2 SNRPE PRKAR2A GPR15LG TACSTD2 CNIH1 FOSL1 RBX1 POLR2K MAT2A MMP2 THBD COL17A1 DDX3X JUN EPN1 AHNAK ZC3H12A MAP1LC3B PHLDA2 CAV1 MTLN AQP3 CAVIN1 EIF6 SELENOP SPRR2E KDELR2 PFN1 SPRR2A FOSB

Column: 41467_2024_46540_MOESM7_ESM.xlsx-KC2-gene_2
Genes (334): MYL9 ITM2B BAG1 TMBIM6 KRT10 SAT1 HLA-DRB1 CLU JAK1 SERPINB5 UQCR10 OST4 BZW1 YBX3 BTG3 FOSB GUK1 SBSN TXNL4A MARCKSL1 CANX KLF3 NFKBIZ H2AZ2 SERP1 OVOL1 EIF4A3 NUCLEOLIN MZT2B METTL9 CASP14 SOCS3 ATF3 KCTD1 SFRP2 PGK1 PI3 PSMA7 LYZ IFI27 LSP1 PTPRC PMAIP1 BCL11B CDC37 ZFP36L1 CDKN1A ACTB GADD45B COL6A1 CD74 TOB2 EBPL RAB5IF GDI2 FAM174C HMGA1 FGFBP1 SNX3 CALR LYPD3 KLF4 KDELR2 CDC42EP4 CCL19 HLA-DPB1 PYURF APOE HLA-DRB5 MAL2 CALM1 CLTB SPRR2A EEF2 ARMC10 NFE2L2 CFH CRIP1 MRPL34 CSTA MCUR1 TAF10 SRSF9 HNRNPK ARF5 TYMP C15orf61 KRT6C VIM HLA-DQA1 SSU72 KLF6 SRGN LAGE3 C1QBP MMP24OS NRARP SERPINF1 UQCRFS1 ITPKC SFRP1 HSBP1L1 ATP5PO RAB4A S100A7 H1-4 SELENOP IFITM1 CCDC80 NDUFAF8 SPARC KRT1 SERPING1 DBI RHOD EI24 RHOB COX7A2 A2M TSTD1 TBCA SLURP1 TMSB10 CTSK PYCARD HSP90AB1 SLPI FOSL1 HLA-A LCP1 CEBPD COL1A2 TMEM54 HSPA1B TTC39C S100A10 COX5A ATP5MC1 SPARCL1 CYC1 COL1A1 DUSP2 CXCL12 C1S KRAS RANBP1 CSTB BHLHE40 NDUFS5 HBEGF AREG TPM3 YWHAH LAMTOR4 AQP3 CEBPB HINT1 PHLDA2 ANP32B CCNL1 PSAP IFNGR2 DDX5 MRPS24 TXN CHCHD10 MAP1LC3B NAPRT MIF EGR1 CD52 HSPA8 NENF KRTDAP TMSB4X ETS2 TAGLN2 TINCR OS9 ZNF706 HRAS NDUFA11 PDCD5 TIMM13 PRELID1 GNG5 PGLS PTMA RAC1 MIMS2 COX5B ACTN4 RHOV BTG2 PIM3 PPP1R14B PPIB HLA-DRA ATP5MC3 HEBP2 IL32 PTGDS CKB LGALS1 UQCRQ LTBP3 FXYD5 B2M RAP2B RBM17 ARPC5L ATP5PD COL3A1 HSPB1 DUSP1 ANXA1 LAPTM4A TAGLN MRPS34 AKR7A2 PPM1G PDZK1IP1 CXCL14 ACTA2 RND3 ZFP36L2 DEK STUB1 PLTP TNFRSF12A RNASE1 GSTP1 ARPC2 NME2 JUND PFN1 CTNNBIP1 EMP3 KTN1 SERPINB4 DNAJB1 CCL21 RNF7 HLA-DPA1 MTCH1 AK3 FAAP20 HSPA1A NUDT8 ATP5MC2 ADIRF PMP22 HSPA5 S100A4 GADD45GIP1 SERF2 PTMS TENT5B KRT17 ATP5F1D ZFP36 CD9 COX8A TIMP1 ATP5MK HSP90B1 KRT14 TM9SF2 HLA-DQB1 PNRC1 GNB2 JUNB NDUFB4 HMGN1 SLC25A5 VKORC1 MACROH2A1 HLA-C MZT2A NR4A1 SERINC2 TOB1 NDUFB10 CCDC85B ZG16B MRPL41 TPM2 ODC1 TGIF1 PDCD2 TACSTD2 UBB C12orf75 DCN COL6A2 PITHD1 IVL SERPINB2 TNFAIP3 SLURP2 APOD CTSD GLTP HLA-B LGALS3 UBC IMPA2 LGALS7 TMEM160 DSC3 ALDH3A2 SLC2A3 CISD3 NFKBIA TRAPPC5 HES1 PRDX2 TIMM8B CCL18 CLIC3 ID3 IGFBP7 H3-3A SEC61B MMP28 TUBB RALBP1 TXNDC17 RNF187 COL6A3 TIPARP COMTD1 PIM1 ZFAND5

Column: 41467_2024_46540_MOESM7_ESM.xlsx-KC2-gene_3
Genes (529): ATP5PD MAP4 CXCL12 MPZL2 FOSB UQCRFS1 FTH1 HLA-DQA1 TMEM165 DDX3X PRELID1 RSRP1 MAGOH LITAF DUSP2 LRRFIP2 STAT1 SLC2A3 CD47 ERRFI1 CHCHD10 TSPAN3 ANXA11 GRN CD9 HMG20B APP CUL4A KDM5B SELENOW LSM5 CDKN1A CTSL GOLGA4 TPM2 HIGD2A DDX5 ENY2 LRRFIP1 CKAP4 CD151 SPCS2 SPINK5 CTSD CRTAP GLTP P4HB HEXB C12orf57 H1-4 AKR7A2 APOE COX5A PHLDA2 EBPL HSBP1 PCOLCE SNRPG H1-10 POLDIP2 NOP10 CLTB IFI6 CDC42SE1 BTF3 ETS2 LSM6 NT5C AFF4 PIM1 CA12 KRT6C RNF149 VAMP8 HNRNPAB SOD2 IGFBP4 ELOVL4 BANF1 EIF3E CD55 C1S SRP14 LAPTM4A AQP3 DMKN PMP22 TXNDC17 SEC61G ATP6V0E1 CRYAB PI3 RCN2 FGFBP1 RHOV FOS HMGN1 ANP32B CCL18 LCP1 TGOLN2 EIF4A3 FABP5 HSPE1 LRPPRC DCN LSM3 H1-2 TOMM40 COL1A1 NUDT8 COL17A1 B2M COTL1 PGM2 ANKRD17 S100A11 TACSTD2 MYH9 MYL9 ATP5MC1 CCDC80 CASP14 GJB6 EEA1 DHCR24 RAB5IF PPP1R10 MTCH1 APOD RNASEK JAK1 PSAP CLDN4 PTMS TRAPPC5 GNG5 SERPING1 LGALS7B MX1 RNASE1 TMEM123 HIGD1A WDR83OS FKBP4 FHL2 MT1E SPARCL1 EPN1 KRT15 HLA-DRB5 ANGPTL4 CD81 RNF187 KLK10 MRPL41 IFITM2 CNFN ADIRF SBSN POSTN CLINT1 SKP1 H4C3 NFE2L2 ACKR1 VKORC1 KRT10 FIS1 AEBP1 CAV2 IGFBP7 IFITM3 TFG ACTN4 H3-3A EFEMP1 SLBP H3-3B GRHL3 CAST TOMM5 SYPL1 CALML3 PLK2 HSPA4 KRT2 ZFP36L1 SPRR2A CCN1 TUBB2A ADAMTS1 CD59 CLTC MYL12B HMGB1 NR4A1 SLURP1 CAV1 SUB1 EPHX3 CALR DSP MMP2 BAG1 DSC2 BRK1 BTG2 CD24 SIGMAR1 GRB2 PPIA PKP3 AKR1B10 ATF3 NDUFA11 BTG3 GPX4 APCDD1 SERPINB8 ARLN CD74 MT2A ELAVL1 HMGN3 ITM2B ATP5MC2 YWHAG GRINA ACAP2 CISD1 CYC1 MUCL1 CAPRIN1 GNPTG LSM7 TAGLN CDC42 PPP1CC FBXW7 IVL NDUFA6 CRIP2 SDC1 HBEGF FAM174C ATP5MC3 ATP5PF CCDC47 RBM17 RANBP1 OVOL1 FXYD3 EGLN3 DPT ATP5F1D PFDN5 CREG1 ZNF750 TNFAIP3 S100A2 TMSB4X CFD LGALS3BP ACADVL REL RHOC PGLS DUSP1 SRSF4 FAAP20 SPRR2E PDIA3 SERPINF1 CTSK SFRP2 HMGA1 INSIG1 IDH2 SF3B6 FOSL1 KLF4 SERPINB1 AHNAK CCL27 DDT PTMA COMMD6 KRT6A CNIH1 BAG3 HLA-DPA1 PMAIP1 ATP1A1 S100A7A S100A10 JUNB NDFIP1 SH3BGRL3 GSTM3 HLA-DPB1 STAT3 SPRR2D TNC POMP HSPA8 COX7B NR4A2 EMP3 EXOC3 KRTDAP DEK GJA1 MAF CRABP2 COL1A2 SACK1B HINT1 RSL24D1 NFKBIA GJB2 LTF AFG3L2 DST CEBPD NFKBIZ SEC61B NCCRP1 CYB5R1 CNIH4 PPM1G KLF3 FKBP1A SERPINB13 TM4SF1 SH3GLB1 SPARC GADD45GIP1 MCL1 MICOS10 PRPF8 RBP1 MT1X EEF1D NDUFC2 MRPS6 NDUFA12 CTNNBIP1 COX6B1 JUN TXN KRT6B FAU BHLHE40 CALM2 THBD TRAP1 PGD NDUFAF8 POLR2K IDE VCP EFCAB14 COX4I1 ARL5A HLA-C PSMA4 ANXA4 DYNC1H1 CCL19 A2M GRSF1 FNBP4 MYL6 CANX EEF2 CSRNP1 TIPARP MYL12A RNF7 PALMD RBX1 COL3A1 TPM1 PRSS3 AREG XBP1 CAPZA2 PLP2 EDF1 LAMTOR4 UBB SERF2 COX8A COX7A2 CLEC2B DRAP1 ALDH3A1 GUK1 MTLN S100A7 PTGS1 TBCA KLK8 BLMH TGM3 LGMN CIAO2B SUMO2 SAP18 GTF3A CSRP1 IER3 S100A9 SMARCB1 PSAT1 MGP NCOA7 IER2 SUMO1 PLTP SERPINB4 HSPA9 EIF2AK1 LGALS3 PDCD2 KRT17 MYCBP2 POLR2I LAMP1 MGST3 EIF4G1 PPT1 GPR15LG RAC1 NCOR1 ZFP36 TMEM160 LYZ SNRPD2 NOLC1 C1QBP YBX1 TMEM258 NDUFS5 GM2A PPP1R15A H2AZ1 HAT1 ID3 EIF3K CD69 H2AC13 TYMP ZNF706 IGFBP5 SERPINB2 GNB2 DYNLL1 SNU13 CRIP1 CCNB1 TTC39C TPD52L1 TNFSF10 KRT1 LGALS7 IFNGR2 TNFRSF12A CAPG SLURP2 DSTN CCL21 ERH PFN1 FBLN1 SELENOP EGR1 MSMO1 ARL4A KDELR2 HLA-DRA RHOD MAP1LC3B MDH2 ZC3H12A ACTA2 NEDD8 DSC1 PLBD1 VPS4A DCD CFH PDZK1IP1 VIM CLCA2 NDFIP2 CA2 METTL9 CST3 TYROBP SLC39A6 HLA-A IFI27 JPT1 KLF6 SPG21 PYGL ANAPC11 HSPA5 SLPI PITHD1 USP14 S100A8 EIF5A ALDH2 SLC25A39 IRF6 CCDC85B ZYX HMGCS1 PPL KRT16 TMEM50A KLK11 MPST ZFP36L2 PLAC9 UBR4

Column: 41467_2024_46540_MOESM7_ESM.xlsx-KC3-gene
Genes (759): TRAPPC6A ARPC1B ATP5F1A CDKN1A PPAN LTAP1 TSC22D3 DPM2 HSF2 PSMD2 SERPINB7 LSM7 HSPA2 ETS2 CDON SLC16A1 CD99 ATOX1 REST DDX21 HSBP1 TIMM8B GSTP1 C11orf98 TNFRSF12A POLD2 BBC3 PSMA4 SSBP2 NUTF2 CSTB ANP32E TXNDC17 FOSB ENO1 HINT1 VAMP2 SYNCRIP PSMA6 EMP2 WDR1 MRPL37 CD44 PSMA2 SPRR2A FGFBP1 SLC1A5 UBL3 AURKAIP1 SERPINB13 MAFF BTG3 SOD2 LAD1 SQLE CLCA2 PSMD1 TNFSF10 CSNK1A1 ACTB TCEAL3 CCT6A ATP5MC3 SNU13 HSD17B10 NME1 H3-3B ATP1B3 S100A2 SOX6 WWP1 BTG2 NUDT22 SHISA5 PFDN2 CLEC2A GSTM2 TYMP ZNF593 FTH1 COX7A2 CXCL16 DUOXA1 LGALSL SLC39A6 NR4A1 PPP1R14C BRD2 SEC61G MDH2 NAXE LTB4R2 PKM NET1 EFEMP1 ZBTB16 HOXB2 NPM3 FBXW7 TACSTD2 FKBP1A CD55 ATP5F1C EIF3K UQCR10 MPZL1 SECISBP2L IFRD1 ATP5F1B GPATCH4 GTF2H5 TNFRSF6B CRIP1 SBDS LYPD3 SLC7A1 PARP1 MSN DCTPP1 COX8A ATF3 CCDC186 ARHGDIA CITED2 RAB31 UBE2L6 SPINK5 TOMM5 EIF1 MRPL52 SMDT1 EIF4A3 PTGFRN TAF7 PTPRZ1 CYBA DKC1 PPFIBP1 PSMD11 EIF2S2 HBP1 PDCD4 BOC SEC11A PSMB9 IL20RA BMP2 TRIM22 DAAM1 THRA UQCC2 EIF1B EIF1AY MRPL4 AAMDC KRT14 TENT5A PCNA EFNA3 CDCA7L PSMB2 ALDOA CREG1 MOXD1 NDUFS5 BTG1 LDLR NDUFS6 MRTO4 KRT15 SERPINB1 MRPL15 PPP4C SERF2 PCF11 UBC C1QTNF1 CISD1 PSMB10 PSME3 EIF6 SF3B5 CACNB4 CCT5 H1-0 COXFA4L2 SMAD7 ID3 ARL6IP1 IRF1 ATP5MK PPP1R10 CNIH1 MPZL2 CRYAB SLC25A3 LDHA SPCS2 NMI DNAJC7 NUPR1 NDUFB6 GALNT2 TRIM47 MAP1LC3B LONRF1 AKR1B10 TAPBP GAS6 MRPS34 FH PSME2 MAML2 SERTAD3 SDF2L1 ISOC2 PHPT1 ROMO1 PER1 PLAU ATP5MJ GPI SET PSMG3 DDX59 MTLN POLR2L HIGD1A SNRPF ZFP36L2 ANO1 COX7B MRPL51 IFRD2 C1R MYH9 C12orf57 TIMP3 UQCRQ PDLIM4 KREMEN2 PPA1 PHB1 EEF1AKMT4 CSRNP1 LAMTOR2 S100A8 MRPS24 TENT5B PPP1CA RSRP1 SDHA SPRR1B GPNMB F12 POMP ATXN7L3B AP2M1 WDR47 EIF3I ARHGEF35 ATP5MG CXCL14 IFITM3 LRRC59 IER2 LSP1 CD9 LYPLA1 DST RHOG APRT COXFA4 ECRG4 SLC25A36 STING1 ZNF296 PML GTF3C6 EGFR HSPA1A NOP10 MYCBP LTF SSBP1 TMEM208 GJB6 MRPS16 COX6A1 GJB2 EPHB6 TUBG1 YWHAB HOXC10 RPA3 RORA GJB5 PAFAH1B1 TGFBI ARL4D PPP4R1 H4C3 CIB1 LSM2 NME2 MIF DDX3X GSTM3 TSPO SORBS3 CIAO2B ATP5PB COX4I1 RCN2 CDHR1 MRPL47 TCF4 TIMM13 TOMM7 S100A9 LY6E STOML2 HSPB8 LARGE2 TMSB10 SH3YL1 COA4 ELOB ZNF677 IFI16 PHGDH CKS2 SSR4 DDX3Y PRMT1 HSP90AA1 EIF4EBP1 SPCS1 FGFR2 EBNA1BP2 PSMB8 MTCH2 COX5B ELOVL1 LGALS3BP SELENOK BMP4 UBE3A TRMT112 DBI MT2A MDFI GEM NAV1 SERPINB4 BAX IFI6 RETREG1 BID HAS3 KLF3 ZNHIT1 UBA52 TCEAL4 COPE CDKN1B RBX1 EIF5 SELENOP PLP2 IFFO2 CCT3 MEGF6 COX6C KMT2E C1S CALD1 CTSC CD46 EIF4E DNAJA1 VSNL1 PAFAH1B3 KLF10 PRDX2 COX6B1 NRP2 YIF1A MRPL17 UBE2L3 SH3BGRL3 AGTRAP HOPX GALNT6 EXPH5 TXNIP GAPDH SLC25A5 DNAJB4 ORMDL2 P4HB RTKN GSTM1 CTNNAL1 KLK11 MRPL12 TNC TPM3 GTF2B ARPC4 RRBP1 NOP53 GDPD2 PSMA3 ITM2A NDUFS7 ZNRD2 NR1D1 NPM1 ETHE1 PSMB3 PPDPF CCND1 COL6A2 EIF4A2 SLC38A2 HMOX2 FTL SLC25A6 HEBP1 SNRK TMEM147 C12orf75 BRK1 TIPARP SLC7A5 SACK1G AHCY EZR JUN HSPH1 TFAP4 SYPL1 SUB1 C19orf33 NHP2 NHERF1 FBXO32 GATB LDHB EMP3 ICA1 KLF4 MTG1 NDUFB9 TFRC EIF4A1 PSMB6 GSTO1 NDUFA11 PSMG1 ID4 TIMP1 RAB11A NDUFB3 UQCRC1 KLHDC2 TXN SREBF1 MRPS6 SNCA KRTCAP2 IGFBP5 ALG3 ERF BSG KLF6 AQP3 MICOS10 CFL1 SBSN RNF11 S100A10 TWF1 IFI30 EPHX2 SPAG16 FDPS JMJD1C NDUFA7 VAMP8 CCT8 SAP18 TNFRSF18 LMNB2 SNRPD1 MRPL27 MRPL14 PDZD2 ITPA ANKRD12 TALDO1 MATN2 CALML5 HSPD1 CTSD PYCARD EDN1 DYNLT1 IFI35 VDAC1 ARRDC4 IL1R2 PSME1 SEM1 UQCRH TMEM45A CLDN1 KRT31 FXYD3 CENPC NMU TMEM154 ANAPC11 S100A11 PGAM1 PGK1 NFKBIZ MRPL20 CCL2 PSMA7 OSTC LGALS3 FRMD4A CD151 HSPE1 ST13 TNFRSF21 SLC20A1 PACSIN3 PARK7 TKT CALM1 ATP5PF RAB38 SEC61B UQCRC2 ATP5PD NDUFA13 SLC39A4 CRABP2 RNASEK IGFBP3 HERPUD1 GAMT TBX3 ALDH3A2 ASPN SFN RUSC1 MICOS13 DNAJB1 C1QBP ARL4A PFDN5 ATP6V1F CTSB TOB2 GNA15 YWHAQ UQCR11 TOMM6 NDUFB2 SRD5A1 SLIRP PWP1 B2M CIMAP1B ACTR3 SLC38A5 SRPK1 KRT6A EBP MX1 LAMB4 HM13 SRSF3 GM2A CIRBP CHCHD2 POSTN TIMCC VKORC1 VMP1 LY6D GGCT MAP3K8 LMNA ZNG1A SNRPG ARPC3 PNRC1 MYL12B TGFBR3 MRPS12 FHL1 DNMT1 DSG3 REXO2 NDUFS8 PDE4DIP HES1 TPI1 UCHL3 CCNL1 ERRFI1 WSB1 NOP16 GPX4 PIK3R1 NAA20 CDC42EP1 NACA PSMB5 FBLN1 EEF1E1 BNIP3L WFDC5 PHYHIP COX7C NDUFAB1 PHLDA2 UBE2B ZFAND5 PA2G4 DEGS1 PSENEN TAP2 CHCHD5 ABHD5 CNIH4 CKB SNRPD3 SPON2 STXBP6 RBM3 MPHOSPH6 AGR3 CDK2AP2 TSPAN3 EHF SLC5A3 VDAC2 MRPS11 SERTAD1 ANXA3 COA6 IFITM1 MBP TAGLN2 CAPN1 ASS1 AHNAK2 POLR2E EGLN3 DDIT3 ANKRD37 TENT5C SYT8 BAK1 GRINA ZNF706 IFI27 PSMG2 DDX39A EIF5A HNRNPD FCGRT SRA1 MYO1C CAVIN3 ATP6V0E1 MEF2A HNRNPF KAT8 ATP5F1E FILIP1L CD74 MXRA5 HEXIM1 POLR2G OSER1 PDZK1IP1 ATP5MF DDX5 LTBP1 ADD3 IRF6 RAN TAF4B ATP6V0D1 TUBB2A PPIB SERBP1 U2AF1 CENPX CLPP TUBA1A WLS TUT4 TMEM237 PSMB1 ACTR1A TMEM79 SOX7 NAA10 UBE2E3 CIART PHF3 TPBG ANXA2 SQSTM1 ACTN1 NAB1 NR4A2 PPIA SQOR ADRB2 NDUFB8 CRTAP SRPRB AP2S1 MIEN1 NDUFV2 CYBRD1 SUMO2 MT1X EGR1 PLLP HDDC2 NR3C1 COL6A1 CCDC124 DLL1 EEF1A1 GFUS CCN1 UQCC4 SERPINB3 PALMD XRN2 GLRX3 NFKBIA S100A16 JUNB CNTNAP3B MRPS10 RHOB PSMA5

Column: 41467_2024_46540_MOESM7_ESM.xlsx-KC3-gene_1
Genes (676): CREG1 TIMM13 NOL7 SH3GLB1 PTGES2 PPIF EAPP SHARPIN DYNLL1 OVOL1 SMCHD1 ANP32B POLR2F IL1RN SRSF9 IFI6 AOPEP CRYAB RCN1 HMGN1 PTMS HTATSF1 EGR3 BCL7C ALDH2 ABRACL MYO1B LGALS3 TNFAIP3 CAV1 NUDT8 HSBP1L1 ORAI1 CD24 IL6ST UBE2D2 TMSB4X DCN SERPINB4 EGFR EIF6 SYNGR2 ASS1 SURF1 HSPA1B PSMB4 KLF3 RNF149 ARPC5 HOPX AFG3L2 TSC22D1 RAC1 GTF3A UBXN4 ZFAND5 UBE2D1 PDIA3 KLK10 C5orf24 NBL1 CIB1 HBEGF TUSC3 TINCR TNC RHOD KLF4 ITPKC GSTM1 CKS2 CDC42 C1R AFF4 REST TOP1 PPL SSU72 THBS2 TBCA ATP5F1D GADD45GIP1 WFDC5 RND3 KAT8 UBC PSMA4 PPM1G RHEB SLC7A5 CCDC85B ZYX EIF5A MAP2K3 SMIM7 CISD3 IGFBP3 HSF1 CIMAP1B MT1M NFE2L2 H3-3A NUPR1 MIMS2 KDM6B ADIPOR1 CHCHD10 PYURF COA3 MAGOH JUP ANXA8 PPDPF CTSC SEC11A GAS2L1 SDF2L1 MRPS26 YBX3 GNPTG SAP18 S100A11 NCBP2AS2 DNAJC1 CDIPT GET4 RNF187 CD151 PHPT1 MGST3 NOCT CA12 RNF115 COMTD1 SPINT1 MACROH2A1 CD63 CALR GTF2E2 ATP1B3 HSP90AB1 KLK5 CCNL1 CEBPD HDHD5 PEDS1 PRKDC MCUR1 RNF144B GAS6 SERF2 PPIB IMPDH2 TRIR UBR4 LDLR CD55 RCN2 ADORA2B TRAF4 FAM174C ARL4A RNF11 PRELID1 POLDIP2 EGR1 ZFP36L2 SRRM2 CD47 UAP1 FKBP4 LTF EI24 PPIA RELB SEC61G ITPRIP TPM1 MCL1 FXYD3 MAP1LC3B PIGX RBM17 NR4A2 ERH ACADVL GRSF1 STUB1 NDUFA11 POLR2K HEBP1 ICMT PLPP2 CMPK1 MT1E MCUB FSCN1 DDX5 TMEM160 RGCC SPCS2 PSME2 BMP2 SIGMAR1 LAPTM4A TMEM183A PDCD2 MAP7D1 LTBP3 RRAGA ARPC5L PSMB3 GNB2 CFAP97 KDSR SOD2 C1QTNF1 SLC10A3 VPS28 SEC61B GADD45A PLAUR MARCHF5 H2AZ2 MAP3K8 YWHAQ ING2 RHOB HINT2 NPDC1 CD74 TOB2 LMNA JAK1 GAMT CALML5 CSRNP1 S100A10 YWHAZ ARMC10 UBB TVP23B GCSH ERF IER3 MIB2 CRELD2 MICU2 HLA-DRA PPP1CC PITHD1 CDH13 SEPTIN7 COX5B PNPLA2 NDUFAF8 TYMS IFITM2 HERPUD1 UHRF1 SLC25A39 H4C3 TXNIP AHNAK TRAP1 EIF2AK1 NIPSNAP2 RANBP1 JTB TMEM54 GRINA HOXC10 DSC3 EEF1D TTC39C MYDGF TSPAN3 S100A8 CSTB RAP2B TXN ZFP36 NCOR1 ADAMTS1 FNBP4 SUMO2 PPP1R14C ENY2 STAT1 NFKBIA CISD1 PDZK1IP1 SERPINB7 UQCRFS1 MARCKSL1 ZFP36L1 CCL2 TAX1BP3 HCAR2 HMG20B VPS4A HSP90AA1 SLC25A1 SPAG9 LTBR CKB TMEM14C JUND EHD4 RRP1B METTL26 SRD5A1 CAPN2 TOB1 SURF4 GJB6 IFITM1 COL17A1 NAPRT MRPS21 ODC1 IPMK TRAPPC5 AKIRIN1 RALY LAMP1 PSIP1 UBE2S ATF3 SOD1 TRIM7 PPP1R15A GRB2 RAB5IF ASPN CD81 CXCL14 EZR B3GNT2 DPP7 NDFIP1 CXCL2 MZT2B UBA2 IFITM3 RCOR1 ATP5MC2 HSPH1 BAG1 ANGPTL4 NR4A1 CIRBP SOCS1 PLAU ZDHHC3 TFG TYMP R3HDM4 SPG21 SDCCAG8 PTOV1 PPP2CA MED10 COTL1 SUB1 MPST UBA52 MAF EMP3 KLF6 SPRR1B MFSD2A MYL6 BHLHE40 H3-3B TNFRSF12A PFN1 NCOA7 AKR7A2 TMED9 CCND1 B2M CUL4A FAAP20 RAB4A MMP28 TM7SF3 EVA1C MRPS34 LRRFIP1 ADRB2 EDN2 SERPINB13 TUBB2A PFKL JUNB PANX1 CLMB ARL5A RORA TXNDC17 TNFAIP2 NME2 C1QBP RWDD4 AREG IGFBP4 PCBP1 P4HB PLK2 DAPL1 NPC2 ATP6V0E1 ATP6V0C SBSN CCN1 SYPL1 ACAA1 AQP3 MPG GLTP NHSL3 GLUD1 S100A9 CNIH1 BIRC3 POMP ATP6V1G1 GPBP1 MYL12A S100A16 ZNF580 CKAP4 LAMC2 CYB5R3 PELI1 GADD45B APP PCDH7 DKK3 TNFSF10 NENF REEP3 VAPA MYL12B ZPR1 NUDT14 IRF6 ACAP2 PMAIP1 SLBP ARL5B NDUFC2 BCL7B LAGE3 LURAP1L FGFBP1 BTG3 CLDN1 TCF4 BTG2 UBE2J2 ANXA11 RNASEK N4BP2L2 SRPK2 PLEKHF2 SPPL2A ALDH3A1 ADAM15 ARF5 ISCU NSD3 PIM1 HEBP2 PHLDA1 SLC38A2 PLK3 PDLIM2 CST3 VAV3 IDH2 SORBS3 MT1G SNX3 SOCS3 HMGB1 TIMP1 DST RNF126 SRSF3 SERPINB2 DDIT4 BANF1 HNRNPU HINT1 SMARCB1 TSEN34 NAXE SDCBP PDLIM4 GPI C15orf61 ATP1A1 CAPZA2 VAMP8 EPN1 TNFRSF18 TMEM123 ERRFI1 VCP RAB13 BCAM EBPL RCE1 CLTB SELENOW ARL6IP5 TIPARP YWHAH ATP1B1 FDX1 SSRP1 ITM2B MORF4L2 RAB18 BAG3 SERP1 ETS2 SKP1 TACSTD2 POSTN RNPEP DEK FOSB TMEM165 MT2A LAMTOR4 SRP14 KTN1 C12orf75 IMPA2 CDT1 PAIP1 COX7A2L TMEM50A DAD1 HNRNPAB FOSL1 IFI30 NT5C BOP1 TOMM40 RNASET2 PKP3 HSPA1A MBP SRSF4 UBE2G1 EIF3E KRAS EMD CTNNBIP1 LGALS7 CDKN1A CLEC2B CENPP DSP DUOXA1 EIF3F ELAVL1 BBC3 CAST DSC2 LY6D EPHA2 HMGA1 CALM2 SELENOS FERMT1 BCL11A WDR83OS LRRFIP2 ANXA8L1 CDC42EP4 DAZAP2 CYC1 ANKLE2 MZT2A BBLN PGLS ZC3H12A MRPL41 CD59 PERP FTH1 USP14 RNF7 CALM1 LRPPRC PIM3 GUK1 SH3BGRL3 AKT1S1 TAF10 SRRM1 FNTA PGAM1 CAPZA1 PHLDB2 CYB5R1 DUSP2 DYNLRB1 CHD1 GNA15 KDELR2 DESI2 TMEM59 CDC42EP1 EMC8 MTCH1 NFKBIZ SQSTM1 COX5A KCNK6 EIF2AK4 XBP1 CFD AGPAT2 FIS1 PPP3CA HSPA6 UBE2B UBE2E3 KCTD1 NEDD8 TGM3 CCL27 TXNL4A ZNF511 OCIAD1 ESD GATA3 LGALS7B METTL9 NFIA GJB2 DSC1 KNOP1 NUCKS1 ANXA4 KLHDC2 CRTAP NME4 MORF4L1 DUSP1 EIF4A3 CEBPB BCL3 ARPC4 IFNGR2 AK3 FBXW7 HEXB TPM4 CD164 SUDS3 ARPC1B PHLDA2 H1-4 IGFBP7 LYSMD2 ARL6IP4 IRX4 YBX1 CD9

Column: 41467_2024_46540_MOESM7_ESM.xlsx-KC3-gene_2
Genes (354): KRT5 PHLDA1 AOPEP HNRNPDL RBM25 PYCARD DUSP1 KDELR2 HMGA1 ALDH2 LGALS7 JAK1 EMP3 FAAP20 ORAI1 BAG1 AKR7A2 BIRC3 GAS6 CCDC85B BBC3 MAP3K8 C12orf75 C15orf61 SOCS3 RNF11 MAP7D1 SQSTM1 ANXA11 SPAG9 RNF187 LMNA RAC1 TXNIP EGR1 SAT1 JUN DUSP2 MCL1 JTB KRT6A FTH1 LTBP3 LRRFIP2 HSP90B1 DSC2 ATF3 NET1 GADD45GIP1 PPM1G ADAM15 MYDGF SRRM1 ZYX EFEMP1 SOCS1 TRAF4 PRELID1 FNTA ARL5B NRG1 NACA IL1R2 TOB2 MRPL41 GLTP CALM1 H2AZ2 COMTD1 PERP RELB CDKN1A PLTP DNAJC1 FOSL1 TMEM160 YWHAZ MRPS34 OVOL1 NME4 MIB2 MT1G MCUB NR4A1 CBR3 EPHA2 BHLHE40 MAFF HSP90AB1 BTG3 CCN1 ANP32B CALD1 CHCHD10 PLAUR GSTM3 ATP1A1 NENF YBX1 UBE2S HMGB1 ATP5F1D CLTB TUBB2A PPP1R15A KLF4 CIRBP ABRACL ERRFI1 CCL2 CRTAP PELI1 NFKBIA MMP28 NT5C GJA1 CTNNBIP1 DPP7 TRIR JUNB COX5A DEK NCOA7 SERP1 PTMS MT1X EGR3 BCL3 SYNGR2 MFSD2A AGPAT2 HLA-DRA CALML3 ERF FKBP4 GUK1 GJB2 UBB ARMC10 SYT8 SF3B2 YWHAH EHF TMSB4X GADD45A PHLDB2 HSBP1L1 GLUD1 DNAJB1 EPN1 IDH2 CYC1 LAPTM4A HMGN1 RANBP1 STAT1 DAZAP2 PHLDA2 SNX3 LSP1 BGN ZFP36 ZFAND5 CCL20 S100A16 TGIF1 ATP2B1 PLAU CCNL1 PTOV1 LAGE3 SSU72 TMEM165 EIF3E CIMAP1B NDUFAF8 MT1E MT1M UBE2G1 SRSF3 HSPH1 TOMM40 FOSB XBP1 NAXE RAB5IF EDN2 PLK3 TNS4 KTN1 GADD45B PKP3 MCUR1 HSP90AA1 HEBP2 PPIF ATP6V0C MPG HOPX SERTAD1 MAP2K3 MAP1LC3B SEPTIN7 ARGLU1 SLBP CEBPB C1QBP HSPA5 MPST S100A14 KCTD1 YBX3 ARF5 ITGA6 SERPINB2 PNPLA2 GNB2 JUND HOXC10 SACK1D STUB1 MYC LIMA1 TNFAIP2 CD55 TOB1 RAB4A LGALS3 IFNGR2 TSC22D1 PYURF ITM2B KLF3 FDX1 HSPD1 SOD2 SDCCAG8 GRINA UQCRFS1 RND3 ATP1B3 RCN2 EIF4A3 S100A8 MARCKSL1 ETS2 GPBP1 NUDT8 MZT2B SFRP1 FGFBP1 NFKBIZ PDIA3 PITHD1 KLF6 KLHL21 IRF1 RHOD GAMT RAMP1 CD46 KCNK6 TTC39C TYMP LRRFIP1 ZC3H12A HLA-C HCAR2 IMPA2 HSPA1B CKB CD47 MIDN IFI6 KDSR AK3 METTL9 PFN1 PGLS AREG SRRM2 IFI27 KDM6B NAPRT BTG2 CXCL2 TINCR MTCH1 IER3 ERH CEBPD TSPO ODC1 HBEGF RAP2B CDC42EP1 CSRNP1 HSPA1A SFN SERPINB4 RBM17 CD74 SERINC2 IFFO2 N4BP2L2 UBE2B ZFP36L2 SLC25A1 APP KRT17 VMP1 CD44 RNPEP ICAM1 CKS2 HLA-DRB1 TIPARP ARPC5L ZNG1A TNFAIP3 TAP1 LGALS3BP ASPN ZFP36L1 TXNL4A RNF144B NBL1 VIM PCBP1 UBC TM4SF1 NRARP EBPL LGALS7B SRSF9 LDLR HSPA8 PIM3 HSF1 TACSTD2 ITPRIP TRAPPC5 NUDT14 ACADVL CST3 ZNF511 ITPKC ESD IGFBP3 NUCLEOLIN LAMP1 MZT2A FAM174C PDCD2

Column: 41467_2024_46540_MOESM7_ESM.xlsx-KC3-gene_3
Genes (338): SAP18 SERPINB4 NUCLEOLIN IL1R2 METTL9 GNB2 PYURF FXYD3 PITHD1 ITGA6 SOD1 EZR ATP1B1 BCL11B IMPDH2 CCN1 NDFIP1 RAB4A DSC1 SIGMAR1 CALML5 PDLIM4 NIPSNAP2 VKORC1 AKR1B10 CKAP4 UQCRFS1 DDX5 ADAM15 CFAP97 BGN C1QBP UBE2E3 TMEM123 CAPRIN1 BCL11A TAX1BP3 IFITM2 ODC1 VPS4A MYL12B PDZK1IP1 IGFBP2 ASPN APP ALDH2 ARPC1B JPT1 ARL4A YBX1 CCL2 UBR4 FGFBP1 BTG2 ARL6IP5 YWHAG NDUFS5 SLBP PRELID1 SPRR2A GJB6 SSRP1 ID3 RBM17 EIF5A H3-3A ANXA8L1 B2M EPN1 BAG1 MGST1 COX5A ETS2 PKP3 TOMM40 CD9 NFKBIZ H1-4 NENF ARL5A AQP3 TIMP1 WDR83OS PGLS CD63 NFIA PGD NFKBIA ITM2B PSMB9 TAPBP RAB18 PPP1CC CHCHD10 LRPPRC PPM1G TSPAN3 AHNAK USP14 DDT BTG1 MRPS34 MYL12A TUSC3 FKBP4 IDH2 CIB1 KIF2A NDUFAF8 MZT2B LGALS3 CAST UBC IFITM3 CTSB ETHE1 HINT1 SERPINB5 S100A11 PNRC1 RAB5IF IFNGR2 TNFRSF12A LTF C1QTNF1 HES1 SKP1 SBSN IFI27 DUOXA1 PFN1 SERPINB7 LAMTOR4 MAP2K3 ATP5F1D RNF187 VCP ANP32B LGALS7B GOLGB1 SUMO2 NT5C TNFRSF18 TNFSF10 MGST3 CCDC47 DEK SELENOW CRTAP ANXA4 BTG3 ZFP36L2 ATP2B1 NPC2 CSTA GOLGA4 ATP1A1 FNBP4 HMGA1 C1R TXNDC17 AFG3L2 SERF2 CSTB DSP PALMD CST3 FGFR3 ATF3 P4HB EGR1 VAMP8 CD151 UBB ACAP2 MOXD1 H3-3B TFG SRP14 EIF3E DYNLL1 PCDH7 EEF1D LDHB PABPC1 SUB1 LAPTM4A PSMA4 PSME1 IFI30 HMGN1 LY6D UHRF1 CRYAB BCAM FSCN1 EMD VIM LRRFIP2 EMP3 TTC39C PDIA3 HNRNPU TXN KLF3 HNRNPAB ADAMTS1 CTSC LGALS7 PSMB10 PSMB8 TNFAIP3 SMARCB1 ANGPTL4 NCOR1 CD81 KLK10 CAV1 FBXW7 S100A8 KREMEN2 NDUFA11 DSC2 RBP1 KLK8 PIM1 PSAT1 TMEM50A FAT1 CCL27 PSME2 RGCC SERPINB3 SYPL1 SLC39A6 NTRK2 SLC25A39 CALM2 CHD1 PRKDC NEDD8 CALML3 SAT1 ALDH3A1 EEF2 TGM3 WDR43 PLTP TRAP1 GADD45GIP1 GUK1 NFE2L2 CACNB4 CALR GJB2 RELL1 EBPL DCN TOP1 ARF5 SERPINB1 RBX1 DESI2 SEC61B HSPA4 PPP2CA LITAF C15orf61 POSTN SERP1 CCDC85B CLEC2B CAPG CD55 ANXA11 H4C3 TACSTD2 MRPS6 WFDC5 GTF3A MYL6 MAF TLE5 RAC1 HSPA8 GPI HLA-C FTH1 GCSH NFIB GATA3 FOSL1 CA2 ANXA8 IFITM1 CISD1 RCN2 PPIA TRAPPC5 CYC1 CFD HNRNPDL LRRFIP1 WNT3 KLK5 RAP2B TNC EDF1 C1QTNF12 RHOD S100A10 ERRFI1 LAMP1 FAM174C LURAP1L TMSB4X ATP1B3 CITED2 KRAS POLDIP2 RHOC SFN RANBP1 KDELR2 S100A9 TYMS TMEM160 RNASEK NUCKS1 CLTB MARCKS ATP6V0E1 CD47 MRPL41 SERPINB13 CD74 EIF4A3 S100A7

Column: 41467_2024_46540_MOESM7_ESM.xlsx-KC4-gene
Genes (169): CAPG NFKBIA HCAR2 GFUS NAMPT EMP1 PDGFC RAB38 APRT COL8A1 LAMB1 SLC7A8 TFAP2C APOE DSG1 FARP1 PHLDA2 COXFA4 CLDN7 CA2 S100A9 PPP1R10 S100A11 EPHX3 TACSTD2 FGFBP2 TRIB1 CFL1 SERPINB3 TMEM154 TNFAIP3 BTG2 ZNF704 MGAT5 DDAH2 ZFP36 TAP1 MYC SORL1 BHLHE41 HSPA1B MIA DMKN ZC3H12A LHX2 IFITM1 SPTSSA BASP1 CPE TAGLN2 TXNIP TXN SBSN IFI16 ACTG1 ATF3 HLA-B FGFBP1 RAN AQP3 SCGB1D2 MMP7 ID4 HLA-A PLP2 CSTB KRT8 LY6D FBXO32 EFNA1 FRZB THBD COL4A1 EEF1A1 S100A8 JUN PPIA SOD2 EMP2 DSC3 DSG2 IFITM3 CCL27 EGR1 DYNLL1 NR4A1 COX7A1 HSPA8 SH3BGRL3 DUSP1 DNAJB1 B4GALNT3 PTCH2 MYEOV PEBP1 STMN3 LAD1 PLPP2 LDLR FOSB DEGS1 CTSC EGR2 SPINK5 SCGB2A1 ADIRF TMEM45A RERG FTH1 PERP GJB6 KRT77 IGFBP5 PMAIP1 HBEGF TOMM7 TNFRSF19 TNFRSF1A SERPINB4 KLF6 PPP1R15A SORT1 ATP6V1B1 TYMP TIMP3 NFE2L2 CALML3 LYPD3 SFN CDC42EP1 NDRG2 PALM MT2A NFKBIZ HSPA1A ZFP36L1 NCOA7 SOCS3 EHF TRIM2 JUNB PTGS1 IFI27 FOS IER2 SRSF2 TBX1 B2M LDHA EIF4A1 KRT18 FABP5 KRT10 ANXA3 LGALS7B ATP1B1 FZD7 IGFBP7 KRT19 PDZK1IP1 SLC4A11 S100A7 PRR15L PPDPF TUBA4A GALNT2 SPRR1B AKR1B10 CD44

Column: 41467_2024_46540_MOESM7_ESM.xlsx-KC4-gene_1
Genes (647): ATP5MC2 NDUFAB1 N4BP2L2 MRPS26 NR4A1 PDIA3 HMGCS1 ITSN2 IDH2 TINCR GPC1 DSC1 PPP1R15A TAF10 GRSF1 VCP VSNL1 SKP1 PEBP1 COL1A2 PGD PTGES2 HMG20B HMGA1 EIF3E SERP1 IGFBP5 CTSK SELENOS MAP3K8 APOE NFKBIZ STUB1 HMGN3 C1QBP SYPL1 CCDC80 CDH1 TRA2A C1QTNF12 MGST2 TACSTD2 LMNA ATP5F1E CD47 NFE2L2 USP14 HSBP1L1 SRRM2 CXADR CHURC1 HUWE1 JUP TMEM160 RNF149 GNB2 FAM3C CTNNBIP1 MZT2A ARMC10 ACAP2 KLF6 PTOV1 KCTD1 TSPAN3 ADIPOR1 REST MCUR1 CNFN S100A11 SVIL KLHDC2 ZFP36 KRTDAP CXCL14 CIMAP1B INSIG1 METTL9 EIF4E GLTP ZFP36L2 SERPINB13 VPS4A VAT1 MT1G ACO1 ANXA11 RNF7 AGPAT2 R3HDM4 SRD5A1 ERH PLAC9 ENTPD2 PEDS1 SH3BP5 ZYX MAP1LC3A ACSBG1 YWHAB NT5C ANXA4 RRP1B JUND TMEM123 LSM5 BAG1 NDUFAF8 HINT1 SRSF9 UBE2D1 SLC10A3 RBM17 CD99 ANXA8 C1orf122 PEPD NPC2 CRELD2 SDC1 PLK3 RALY TPM1 NFKBIA DAPL1 ITPRID2 LTBP3 ARL4A RNASEK YBX3 CAV1 EPHX3 CEBPB PYURF MBP ZDHHC24 UBE2J2 SURF4 PSIP1 GADD45GIP1 AK3 EI24 BBLN BCAM GAMT NPDC1 CHCHD2 H4C3 KIF21A H3-3A COX5B LY6D ACTN1 DHCR24 EFNA3 TTC39C HNRNPU CERS4 EMD ELF3 TMEM54 CD55 CFD SUMO2 PPP1CC GRB2 CXCL16 NAPRT SLBP FOSB DESI2 PDLIM1 NUPR1 CAST EIF2AK1 AFG3L2 SULT2B1 AHNAK AKR7A2 ZFAND1 KLC3 C15orf61 CD24 LTF IFITM3 SRSF4 FNBP4 MLEC LRPPRC TOMM40 TXNL4A DEK FAM50A ACAA1 COL6A2 PFKL TMEM183A MRPS34 PPP2CA TYMP CAPRIN1 TIMP3 MPC2 KLF3 ALKBH7 SLC7A5 IER3 DEFB1 PSMD3 RCN2 PRDX1 RNF187 CSTB ABRACL TRAPPC5 EBPL ANTKMT YBX1 ABHD14B COX5A TM7SF2 EPN2 MPG TMEM45A CPNE3 ZNF580 DNAJC1 CKB TUSC2 HES4 ROMO1 GAS6 DEGS2 ARPC5L TNFSF10 PLBD1 BTG3 NSD3 TUSC3 SMAP1 MPST AURKAIP1 ASPH ITM2B RASD1 KRT6A PPDPF RHOV STK17A CA2 SPAG9 POSTN UBA52 SAT1 ARL6IP4 BBC3 TTC3 CLCA2 CST3 MSMO1 DHCR7 DYNLL1 RCN1 TNFRSF12A TRAP1 RRAGA EFEMP1 EEF1D SNRPD1 NTAN1 TMSB10 UBE3A SRSF5 ELOVL5 KRAS TUBB2A SNX3 JAK1 EIF4A3 ATF3 HEBP1 APP LAMP1 SEPTIN7 GOLGA4 ATP1A1 SPRR1B IGFL4 SORBS3 VIM CRTAP SHARPIN LRRFIP1 EVA1C HYI DCXR HSPA1B REEP3 GPX2 H1-4 H3-3B DUSP1 AGPAT1 ARGLU1 HSPA1A CAPN2 DUSP2 ATP5F1D FXYD3 ALDH3B2 ESD PXMP2 DPP7 MZT2B IGFBP4 MAF1 RAC1 GRINA ERBB2 LRRFIP2 KRT8 CCT2 TMBIM1 CAPNS2 CTSC RBM8A APMAP SMAGP KTN1 CISD3 ID3 EGR3 FAAP20 JUNB ATP5ME KLF4 MGP LGALS1 PYCARD ELAVL1 TRAF4 OGFOD3 IFITM1 RAP2B APOC1 TTLL12 SPTSSA MTCH1 CREG1 SF3B2 PSMD8 NIPSNAP2 TSPAN13 TNFAIP3 MRPS21 NDFIP1 PERP KDELR2 AACS BSG ENDOD1 MTSS1 DGAT2 S100P WDR83OS IVL CLSTN3 CUTA PGLS CKAP4 UBE2G1 PTMS HSP90AB1 TFAP2A SCARB2 HERC2 AREG EGR1 SYNGR2 FDX1 MT1E MARCKSL1 LAGE3 CSRNP1 PKP3 SARAF IL20RB CEBPD XBP1 SERINC2 RELB PITHD1 MT2A CHCHD10 CALM1 TXNIP POLDIP2 TXN PPM1G JTB ZFAND5 NCOR1 SERPINB3 TMEM134 TIMP1 SQSTM1 GTF2I SEPTIN11 RAB13 FASN HSF1 CCDC6 RAB4A KRT5 TMEM165 CCN1 IFNGR1 TMEM97 H2AZ2 MMP24OS NUDT14 NENF CEBPA THSD4 HMGB1 SLC25A39 CALR GTF3A HADH UBE2D2 EPN1 ISCU CAPZA1 FTL AKIRIN1 PDLIM4 HNRNPAB LGALS7 CYB5R3 PIM3 NECTIN2 MYDGF ANXA8L1 ADAM15 TSC22D1 RHOB KDSR LAPTM4A SPCS2 TMEM50A ETS2 HAGH MRPS15 SEC61G PIM1 RAN SPG21 ACAT2 MCUB ARF5 EPHB6 FOSL1 PRELID1 RANBP1 DDX5 ACSL1 CCDC85B SRSF7 PPIF RGCC RRBP1 SMARCB1 SERPINF1 BCL11A FKBP4 S100A2 SRD5A3 SPINT1 CTSD CLINT1 RAB5IF EIF2AK4 PDZK1IP1 MAP1LC3B MRC2 SELENOP SIGMAR1 TMEM91 SKIL LSM6 UBB KRT14 METTL26 S100A16 TIPARP RNF11 RAD23B CIDEA ENY2 RSL24D1 EZR HMGN1 CLDN4 CALM3 VPS28 PFN1 BRI3BP PHLDA2 YWHAQ EIF5A PMP22 SETD5 SBSN PCBP2 NUDT8 EIF4EBP2 CLTB MIMS2 SLC25A1 NRARP PNRC1 KRT79 IFI6 SRSF3 MORF4L1 BTG2 COL6A1 ARL5A UQCRFS1 ZPR1 IFNGR2 HINT2 IFI16 ATP6V0C BTF3L4 TSHZ2 RNPEP FTH1 C12orf57 AFF4 P4HB SDCCAG8 EIF3F STMN1 SELENOW FABP5 TFG ANP32B TOB1 NHSL3 ERRFI1 ACTN4 ETHE1 TMEM59 WDR1 S100A14 ATP1B1 MACROH2A1 PIGX YWHAH MAP2K3 SERPINB4 UBA2 FBLN1 CDKN1A PCBP1 IMPA2 ZNF511 HEBP2 NOL7 FBXW11 RER1 GLRX5 TMED3 TNFRSF18 PDCD2 ANKLE2 SLC25A25 SSU72 B2M NAXE GUK1 GCSH SRM LGALS7B MIB2 GJB2 COL1A1 ACTB FNTA RHEB EMP1 SOCS3 ITPRIP PPIA DAZAP2 HSP90AA1 MAGOH CDKN2B ACADVL CMPK1 HACD3 PDLIM2 RNASET2 CYC1 GET4 HEXB PGAM1 PPL FAM174C MRPL41 SOD2 EPHA2 GNPTG EGFR GPT2 COMTD1 B3GNT2 ALDH2 CXCL2 MCL1 PNPLA2 RNF126 TPM4 GRHL1 IFITM2 HOXC10 SUDS3 SURF1 CUL4A LTBR ANGPTL4 SPPL2A CDC42EP3 UBE2E3 GPBP1 ALOX15B ME1 MGST3 NME4 ITPKC MAP7D1 IGFBP7 CD9 RHOD CISD1 NUCKS1
